Paper: PMC8951767
Source: Rummagene, which extracts columns of genes from supplementary tables. Genes are given as human symbols even where the study used another organism, and not in the table's order.

Column: jcm-11-01676.nxml--UniProt_Entry
Genes (10): A1BG, APOA1, APOA4, APOE, C1QB, C1S, CFB, HRG, SCN2A, SERPINA1
